Paper: PMC9708556
Source: Rummagene, which extracts columns of genes from supplementary tables. Genes are given as human symbols even where the study used another organism, and not in the table's order.

Column: 41380_2022_1575_MOESM2_ESM.xlsx-Supplementary_Table_S1-Unnamed_5
Caption: allele sizes, aggregated over all of the EHdn-detected motifs for that locus (Supplementary Table **S7**)  Supplementary Tables
Genes (191): ABCB1, ABCC1, ABHD12B, ABHD6, ACSL3, ADCY5, AGAP1, AKAP6, ALPL, ANKRD6, APCDD1, APOBEC3B, ARHGEF10, ATG7, BAIAP2, BAIAP2L2, BCAS3, BEAN1, C11orf71, CAB39L, CACNA2D2, CALCOCO2, CAMK1D, CAMK2B, CARD11, CCDC141, CDH7, CDK14, CDK19, CDON, CELSR1, CHCHD3, CHST8, CNNM2, COL21A1, CPNE4, CPQ, CPXM2, CRACDL, CRACR2A, CYP20A1, CYP4F11, DAB1, DAPK1, DCLK1, DENND3, DGCR2, DGKB, DGLUCY, DLEC1, DMPK, DOCK3, DPP6, DPYD, DSCAM, DSCAML1, DTWD2, EBF2, EFNA5, EPHX2, ERBB4, ETS1, FAM149A, FBXO10, FBXO42, FER1L5, FGF14, FKBP15, FOXN3, FSHR, FXN, GALNT17, GLYR1, GPR35, GRIK4, GRIN2A, GRM7, GRP, HK1, HOMEZ, HOXC8, HS3ST4, HSD17B11, HSPA12A, HTR3B, IDO2, IGF1, IGSF21, IRAG1, ITIH5, KAZN, KCNA7, KCNT2, KHDRBS2, KIAA1958, KIF1A, KLRB1, KSR2, L3MBTL4, LGMN, LHPP, LIN54, LRRC71, MALRD1, MARCHF6, MBOAT7, MED12L, MEI1, MKLN1, MLPH, MPPED1, MSRB3, MTERF3, MVP, MYOM3, MYT1L, NDC80, NEK5, NME8, NOTCH2NLA, NSUN6, NWD1, OLFM1, PACS1, PAM, PCDH15, PDIA5, PDZD9, PIBF1, PIK3C2A, PKD1L3, POLR3A, POU6F2, PRKCZ, PRR5L, PTAR1, PXDN, RASGEF1B, RBFOX1, RBM17, REEP1, RFC1, RHCG, RIMKLA, RIT2, RNF150, RRAS2, RSU1, RTEL1, SAFB2, SCAPER, SCNN1D, SCOC, SCP2, SDK1, SEC14L1, SHANK1, SLC16A9, SLC44A1, SLIT3, SNRNP40, SNTG2, SPAG16, SPEF2, SPHKAP, STAMBP, STON1-GTF2A1L, SYNE3, TCAF2, TCF4, TEX2, THBS2, TMEFF2, TMEM232, TMPRSS9, TNRC6B, TRAPPC9, TRDN, TSPAN18, TTC27, VAX2, VIPR2, VPS53, WBP2NL, WDR7, ZBBX, ZNF37A, ZNF469, ZNF536, ZNF652, ZP3

Column: 41380_2022_1575_MOESM2_ESM.xlsx-Supplementary_Table_S2-Unnamed_4; 41380_2022_1575_MOESM2_ESM.xlsx-Supplementary_Table_S5-Unnamed_2; 41380_2022_1575_MOESM2_ESM.xlsx-Supplementary_Table_S7-Unnamed_1
Caption: allele sizes, aggregated over all of the EHdn-detected motifs for that locus (Supplementary Table **S7**)  Supplementary Tables
Genes (8): ATG7, BAIAP2L2, CYP4F11, DMPK, GLYR1, KLRB1, PDZD9, SEC14L1

Column: 41380_2022_1575_MOESM2_ESM.xlsx-Supplementary_Table_S3-Unnamed_4
Caption: allele sizes, aggregated over all of the EHdn-detected motifs for that locus (Supplementary Table **S7**)  Supplementary Tables
Genes (38): ABCB1, ALPL, BAIAP2, CACNA2D2, CAMK2B, CHST8, DAB1, DAPK1, DCLK1, DGKB, DOCK3, DPP6, DSCAM, EBF2, EFNA5, ERBB4, FGF14, FSHR, GRIK4, GRIN2A, GRM7, IGF1, KHDRBS2, KIF1A, MKLN1, MSRB3, OLFM1, PCDH15, PRKCZ, REEP1, SCP2, SHANK1, SPEF2, STAMBP, THBS2, TRDN, VAX2, VIPR2
